Paper: PMC8241073 (part 1 of 3)
Source: Rummagene, which extracts columns of genes from supplementary tables. Genes are given as human symbols even where the study used another organism, and not in the table's order.

Column: ppat.1009665.s011.xlsx-Sheet1-Gene_Name
Caption: cells. The four subpopulations of immune cells (Figs 5A and 5B and S6 and **S5 Table**)  Potential subtype-specific marker genes for 4 subpopulations of immune cells.(XLSX)  Click here for additional data file
Genes (561): ADGRL3, GRIK3, RASGRF1, CLCN5, CSMD1, DMD, TMSB10, DSCAM, GRID1, MID2, GRM8, RGS3, PLXNA1, CACNA1D, MYH10, OPRL1, INPP5D, ELL, FNBP1, MAPT, GRIA2, EPB41, OLFM1, IQSEC3, SCG2, PITPNM2, ADGRB2, CCND2, RIMS1, FAM131B, API5, BRIP1, IPO11, FURIN, ZFHX4, BRWD1, NOVA1, GALNT18, CAMKK1, TFRC, NKAIN2, UNC5C, FBXL16, ARID5B, KLHL25, PRKCZ, AFAP1L2, SF3B1, MTSS2, STX1B, BMP2K, GRIA3, JMJD1C, EPHA8, SATB1, ZBTB46, CTNND2, FARP1, HK1, TXNIP, MAST1, RBM5, KMT2A, RBMS3, XPO6, DPP6, ADGRL2, NSF, CD81, TRPC5, MCTP1, ARVCF, EXOC3, TCF20, KDM6A, RRP1, NOS1AP, CLSTN1, BAZ2B, ZEB2, BCL11B, MAP4K5, SLC8A1, NEBL, GABRB1, RNF19A, NFASC, FAT4, GRIK2, TACC2, FBXW7, ZBTB20, KIAA1549L, DUSP8, EFNA3, HERC1, CPNE5, RYR2, PFKP, BCL9, RIMBP2, PCDH10, RALGAPA1, CAMK2G, DAG1, CCDC50, WIPF1, SLC6A6, PLCG1, PRKCA, KIF20B, STAB1, INPP4A, BSN, USP54, KCNMA1, FGD3, PRKAR1B, ERBB4, ENTREP2, ERC2, SRGAP3, RFTN1, CHD9, BRINP3, PACS2, STXBP5, ITGAM, ARHGAP5, PTPRJ, TBC1D12, ARHGAP12, ROBO2, NFYB, GPATCH8, SH3BP5, KAZN, GABRB2, SPEN, PBX3, SYT7, RAPGEF6, SRCIN1, AFDN, DCC, NCF2, RABL6, KLHL4, CERS1, PTPN6, ADCY3, KIF5A, DGKB, HIP1, LRRTM1, SFMBT2, XKR7, BTG1, SLC37A1, TOB1, KALRN, TSNARE1, IGSF9B, KCND2, UBASH3B, MPPED2, ARHGAP42, CSMD3, ACAP1, CMTM7, NFIB, KAT6A, SPECC1, CHD3, CCDC88C, IL20RB, ITGB2, RASGRP1, FSTL5, PITPNM3, SRPK2, ERC1, TRAPPC9, IGSF3, LPP, KCNT1, MTSS1, MAGI2, KIF1A, PCDHGC5, STT3B, PARP6, RASA2, SGCZ, SSBP3, ABCA2, LRP1, IL16, MAP1B, FAT1, PLTP, ELMO1, PLEKHA5, PTPRN2, RAPGEF2, NEXMIF, PPP1R14B, SYNE1, SHANK2, PID1, BCL2L1, PLEKHO2, CLASP1, INCENP, PCDH17, TIMP2, RBM25, KLC4, LRRC7, PICALM, RAC2, TLE4, DIP2C, FAM20C, RNF123, ETS1, CELF5, TMEFF2, UNC13C, TAFA5, AKT3, HNRNPU, CENPF, AGPS, CADM1, RASAL2, LRRK2, SCAF11, GABRD, GSAP, STRBP, CDH8, TBC1D9, PTPRS, SPTBN4, CACHD1, DBN1, AP2A2, ACAP2, LSAMP, ADK, ACVR2B, DNER, WNK3, VAV1, DGKZ, ACTN1, PCDH9, CSMD2, ITSN1, PPP2R5E, ADAM23, COL14A1, SNX14, FLT3, TMEM65, LINGO1, TANC2, TNFRSF21, GNAZ, ARL15, PCDH7, ATP6V0A1, DOCK2, CXCR3, PPARGC1A, CDH18, DOCK11, SYK, MMP14, SEZ6, CAPZA2, MYO18A, DENND1B, SCHIP1, AKAP13, CACNA1B, SLC46A2, USP6NL, PDE1C, GABRG2, PSMB7, SYT1, SPTLC1, MAN1A2, MPP3, PDE4B, EHBP1L1, MTCL1, SAMSN1, ARHGAP15, PLXNC1, KCNIP4, SH3BP1, MBNL1, FAM169A, TSHZ2, IPO13, PHACTR3, CYTH4, LRP1B, GABRA1, ATP6V1B2, CTSZ, PACS1, TNRC18, TLN1, LRRN3, DOCK1, SETBP1, MAP2, WWP2, TMEM245, AGRN, TLR5, GRAMD1B, GRM7, CORO1C, CELSR3, STARD9, NHSL2, BPI, ANK3, SPTBN1, UBE2O, ACVR2A, ENTPD1, CTSK, ALK, APBB2, SIPA1L2, VLDLR, TBC1D22B, TTBK1, ARAP1, AFF2, CACNA1E, NECTIN1, AK5, ARHGAP21, ACAN, HDAC4, DDHD1, DIAPH3, CTSS, CNTNAP5, DAZAP1, CSDE1, ARHGEF10L, B4GALNT4, GNAO1, FAM184A, PDE3A, EML5, SULT4A1, ANO8, NCAM1, PLXNA2, SH3GLB2, SBF1, NTRK2, ECT2, HSP90AA1, GAB3, PDE10A, PLXND1, MAP4, NAV1, RUNX3, ARHGAP44, PCDH11X, DAB1, CCSER1, SH3RF3, SNRK, PCDHAC2, RTN1, UNC13A, CACNA1G, ZFPM2, PCDH1, NTRK3, NCAM2, PIAS1, GABRA6, PPP1R16B, MAGI1, PCDHA8, TCF7L2, TSC22D2, INPP4B, CADPS, PDE9A, SH3PXD2B, RAVER2, PPARG, ASTN1, RASGRP2, NPAS3, NLRC3, NLGN4X, RIN2, ARHGEF2, RPN1, PRC1, ATP9A, ARHGAP30, DENND1A, GRM5, IL18RAP, PBX1, COTL1, PCLO, PIK3AP1, PCBP3, KDM5B, UTRN, GRIN1, RNF157, ASPM, SWAP70, KDM6B, RAB32, MAN1C1, NEGR1, TUBA1A, CNKSR1, PDZK1, WLS, AUTS2, LDB2, RNF13, ARHGAP9, NFIX, DOCK10, PTPRG, KCND3, ADAMTS6, RBFOX1, FASN, DLG1, PTPRE, LRP8, ARHGEF4, ABLIM2, SEMA6A, ST8SIA6, PROX1, PIK3R5, ANKRD12, TLN2, MAP4K2, ATP2B1, CARMIL1, PIK3CD, TBC1D1, TENM2, AP3B2, ITGB5, KCNH1, RAPGEF1, NCKAP5, EPHA4, B3GAT2, NBEA, NELL1, CNKSR3, MYO1G, DGKD, CAMK2B, MRC1, ETV6, PTTG1IP, GRIA1, AHNAK, XYLT1, R3HDM1, BACH2, FGL2, SLC9A6, PPFIA4, SOX5, TRPM3, STRN, SLC24A2, SORL1, RSF1, NRCAM, MAPK6, PLOD1, IQGAP1, SH3KBP1, FRMD3, FDPS, STEAP2, FAM204A, AGL, KLHL13, FCHSD2, PTK2, ABR, ATRN, SORCS3, DST, DOK1, ST8SIA1, BRINP1, FRMD5, CKAP5, ELFN2, GAS7, EPHA7, ZEB1, NHS, OSBPL5, CACNA1A, NFKBIE, LRCH2, TJP1, CASK, ECEL1, SYNGAP1, PARD3B, YTHDC1, SCN2A, ASTN2, EDIL3, PLPPR4, CTTNBP2, ADCY9, ABCA1, SNX29, ADCY2, ZNF366, KSR2, MTUS2, CTBP2, NRIP2, TNKS, BCL11A, BCAS3, CDK17, GRN, DPP10, SIPA1L1, SHF, CALN1, KCNC2, DNAJC13, DLGAP1, SLC6A1

Column: ppat.1009665.s008.xlsx-每个群高表达基因-GLU1
Caption: as well as the top five expressed genes in each group (Fig 2B and **S2 Table**)  Potential subtype-specific marker genes for each of the 35 clusters.(XLSX)  Click here for additional data file
Genes (175): SCHIP1, SPTBN1, GALNT9, NHSL2, ASTN2, FRMD5, MCTP1, EPHA4, NFIX, DGKD, GABRB3, CTBP2, PAK5, FAT1, BSN, USP54, ZNF462, ATP2B1, TLE4, RIMBP2, RIMS4, UNC5C, B3GAT2, TRPM3, CASK, PPFIA4, UNC13C, API5, KDM6B, ACAP2, SHF, BRINP1, TP53BP2, SGCZ, KCND2, FRYL, DLGAP1, NKAIN2, NLGN4X, ZDHHC9, PTPN4, SH3GLB2, ANK3, ABI2, SYNE1, RTN1, PRKCA, CPT1A, CAMKK1, MTCL1, PCSK2, DPP6, KALRN, ADAMTS6, STX1B, GRM7, ACVR1, MIB2, FAM171B, SYT1, PLXNA2, DNMT3A, HLF, RBM39, IPO13, DMD, RIMS1, GALNT13, OGT, SBF1, PDE4B, PDE3A, CACNG7, PCLO, IQSEC3, ERC2, ATP6V1B2, GABRD, GRAP, SLCO5A1, B4GALNT4, KCNMA1, ARHGAP21, RBFOX1, MARCKS, BAZ2B, PPARGC1A, KIF26B, PDE10A, KCNH1, SEZ6, PCDH17, SH3PXD2B, RASGRF1, ADCY9, CAMK2B, ARHGAP44, KCND3, MTUS2, APBB2, RBMS3, PLCH2, GRIA2, MAML3, GRM8, ZBTB46, KCNIP4, GRAMD1B, KIF5A, GABRA6, RYR2, PFKP, WDFY3, ERC1, GRIN1, LRRN3, SCN2A, DPP10, MAST1, PLCB4, AGRN, SATB1, SKI, CALN1, NFYB, FAM184A, AKT3, ADAM23, CACNA1A, INPP4A, OLFM1, ADCY2, GABRB1, RBM25, ROBO2, KDM6A, PCDH10, SYT7, CADPS, PCBP3, STMN4, NEGR1, NEBL, NTRK3, TMEM266, SPTBN4, ABCA1, KSR2, SULT4A1, SLC24A2, CDC27, PALLD, MPP3, TNRC18, LRP8, NCAM1, EDIL3, SRCIN1, STRBP, GABRB2, EPB41L4B, CELF5, UNC13A, TOB1, CHD7, DOCK3, DMXL2, DAPK1, KIAA1549L, RIMS3, TJP1, PROX1, RSBN1L, DIP2C, ABLIM2

Column: ppat.1009665.s008.xlsx-每个群高表达基因-GLU2
Caption: as well as the top five expressed genes in each group (Fig 2B and **S2 Table**)  Potential subtype-specific marker genes for each of the 35 clusters.(XLSX)  Click here for additional data file
Genes (258): INPP4B, TSPAN18, GRIA4, LRP4, ACAP3, LRRC7, OPCML, SH3GL2, FAM131B, TNS1, TMTC1, DLG2, CACNA1B, CLSTN1, EPHA8, LRFN5, SYN3, SYT1, GABRA1, NELL1, TCF7L2, CALN1, TTC28, LHFPL4, SLC6A1, SYTL5, NOVA1, TMEM240, CIT, GABRA2, RYR3, NECAB2, TAFA5, COL14A1, SORCS3, TMEFF2, KIF5A, KALRN, LRP1B, KCNJ3, ZFHX4, CDH4, EPHB1, EPHA5, PLPPR5, GALNT18, CSMD3, CDH20, SH3BP5, IL1RAPL1, NCAM1, FAM184B, NTM, KCNMA1, KCNC2, PKIG, CACNA1A, ADAMTSL3, CDH6, CNTNAP5, TLN2, GRM5, NOS1AP, LINGO1, GRIA3, DNER, SLC1A1, LRRN2, CTNND2, ELFN2, RNF31, CACNA1D, SAMD12, DENND1B, CHRM2, ZFHX3, MPPED2, GALNT14, CDH11, MGAT5B, CPNE8, PTPRM, CDH18, MAGI2, NLGN4X, ARID1B, LDB2, PCDH11X, PDE3A, DAB2IP, SEMA6C, PLEKHA5, IGSF9B, GRM4, STMN4, FAM20C, PLXNA1, MICU3, PARD3, GPHN, GRIA2, EPHB2, ABCA2, DUSP10, EPHA7, BCL11B, RBFOX3, MAP1B, FSTL4, MID2, MAPK6, SLC8A1, TNFRSF21, PTPRG, STEAP2, ERBB4, FAM13B, CABP7, PLCH1, CACNG3, GABRG2, TRPC5, DNAAF9, PRKG1, HSP90AA1, RCAN3, SGCZ, ADCY8, DENND4A, SORCS2, RARB, NSF, SMARCA4, DGKB, PCDHAC2, GRIK3, EEF1A1, NCAM2, MYO10, SDK2, LNX1, PRR36, CA10, CADM1, GLRA2, ADAMTS2, RIMS2, CHD5, EFNA3, SCG2, PBX1, DRP2, PBX3, DSCAML1, IQSEC1, DGKH, NSG2, GRIN1, GRIN2A, SNX14, SH3BP5L, PCDH17, TNC, EPHA6, RALYL, VSTM2L, KCNT1, GRID1, PCDH1, LRRTM4, SRGAP3, ADCY6, ALK, KCNB1, RIMBP2, TAFA2, STRBP, CDH10, NTRK3, CACNA1G, NPAS3, ADK, CPNE5, KAZN, KLHDC8B, ADCY1, PTK2, DPP10, GUCY1A2, BCL11A, CACNA2D1, CDH12, DHRSX, TENM2, CSMD1, AFF2, ST6GALNAC5, GRIN2D, UNC5D, EBF1, GRIA1, OPRL1, RYR2, SULF2, SPTBN4, FSTL5, ADGRA3, FBXW7, TRPC4, PITPNM3, FAIM2, FAM184A, MAGI3, MPP3, PACS2, TRPM3, ARVCF, EML6, ANKRD13B, BEGAIN, GABRA3, TRHDE, ARHGEF4, FRMD5, ARRB1, GRIN3B, THSD7B, CACNB3, DAB1, IQSEC3, BRINP3, SORCS1, PCDH9, LIMCH1, ADGRB2, LSAMP, NRP2, CSMD2, NHS, LRRTM1, CACHD1, DOC2B, ADGRL2, FNDC3B, SDK1, EPHB3, HS3ST1, PLPPR4, LINGO2, ZMAT4, FGF12, NCKAP5, DCLK1, NPY2R, KIRREL1, SPOCK2, NAV1, PCBP4

Column: ppat.1009665.s008.xlsx-每个群高表达基因-GLU3
Caption: as well as the top five expressed genes in each group (Fig 2B and **S2 Table**)  Potential subtype-specific marker genes for each of the 35 clusters.(XLSX)  Click here for additional data file
Genes (163): MLLT3, DSCAML1, SPTBN4, CADM2, STX1B, PCDH7, CORO2B, GRIA2, ZBTB20, DMD, KIFC3, NOS1AP, PCDH17, PCDH10, DACH1, PREX1, EBF1, CACNA1A, DIP2C, AVL9, CACNA1E, FARP1, UNC13C, BRINP3, B4GALNT4, TRIM9, RALYL, FAT1, SRCIN1, FAT4, PCDH9, NCOR2, HIP1R, CELF5, NLGN4X, ABR, LRRTM1, LHFPL4, AFAP1, KSR2, ANKRD50, ZNF536, AGRN, MAML3, PRKAR2A, HS3ST3B1, LNX1, KCNJ3, CHL1, SORCS3, B3GAT2, CREBBP, PCDHGC5, GABRB2, GRID1, PCBP3, AUTS2, CAMKK1, NTRK3, SHF, RIMS1, NAV1, MPP3, DCLK2, ABI2, RTN1, LMNB1, NKAIN2, NFIB, RAVER2, RBMS3, GALNT18, ZSWIM5, SH3RF3, DSCAM, CARMIL1, ARHGAP21, RNF19A, NHSL1, NBEA, KDM6B, SOX5, NFIX, POU2F2, IPO13, KIAA1549L, ADAM23, CLCN6, ERC1, EPHA4, ENTREP2, DCC, ASTN1, KAZN, MYO18A, ALK, SKI, UNC5C, DLGAP1, PDE4B, BRINP1, MAP4K4, TNKS, SIPA1L2, ASTN2, HNRNPU, ZFPM2, DPP6, BCAM, MSRA, PHKB, PRKCA, R3HDM1, ATP2B1, ADCY2, ZEB2, EML1, GABRB1, DIP2A, ADAMTS6, PLXNA1, CTBP2, MDGA1, ARHGAP26, RBFOX1, MAST1, NEBL, BAZ2B, TLE4, PROX1, CASK, GRM7, KIF26B, NEXMIF, TSHZ2, SH3PXD2B, WDFY3, SHANK2, ZMIZ1, CELSR3, NFYB, SEZ6, ERBB4, ATAD2B, CHD7, PDZRN4, PHACTR3, GPC3, TVP23A, CADM1, FUT8, GABRA6, MCTP1, STRBP, PLXNA2, INSR, SCHIP1, ADCY9, KCNT1, KDM6A, LRP8, CALN1, TJP1

Column: ppat.1009665.s008.xlsx-每个群高表达基因-GLU4
Caption: as well as the top five expressed genes in each group (Fig 2B and **S2 Table**)  Potential subtype-specific marker genes for each of the 35 clusters.(XLSX)  Click here for additional data file
Genes (334): CNTNAP5, MYCN, KCNH8, TRIM2, MAGI1, CPNE2, XYLT1, ZBTB46, ZFPM2, KCNT1, CACNA1B, TAFA5, CNNM1, SIPA1L1, RALGPS2, TUBA1B, PPM1H, TVP23A, PHACTR3, KCNB1, JAG2, NTRK2, STRN, ROBO2, MAP2, ARHGEF2, MAP4, DRP2, SYT1, SYBU, EPHB3, SLC12A1, SLC2A3, EPHA7, CSMD3, GABRA2, CPT1A, FRY, KIRREL1, B4GALNT4, LIMK1, NTRK3, PTPRM, PDZD4, TOPAZ1, XKR7, GRM7, SHANK2, FNBP1, SCG2, PRKCA, STK32C, CHRM2, GUCY1B1, ARRB1, SCN2A, SLC1A3, GLRA2, DPYSL2, FKBP5, CACNA1E, NSG2, VSTM2L, JPH1, ATP8A1, HOMER1, DYNC1LI2, CSMD1, MPRIP, SCAMP3, TANC1, STX1A, ARHGEF10L, NECAB1, GRIN1, CELSR2, RFTN2, TRPM7, GAS2L1, PCDH1, UBE4B, BRWD1, MC5R, ZEB2, PPFIA4, ARPP21, RIN2, BEGAIN, CLCN2, HERC1, SLK, ST8SIA1, ADAP1, RAB6B, EPS8, FLOT2, DTNA, PLXNA1, PPP3CA, ERC2, RYR3, RAB3A, ZBTB20, ROCK2, FAT4, CACNB3, CACNA1G, RAB39B, CELSR3, ALK, B3GAT1, PRKD1, SLC4A10, KCNN3, ELAVL3, GABRA5, KCNJ3, TRRAP, DENND4A, KCND1, CLU, ABI2, HS3ST1, CA10, CALN1, RAB26, FDPS, PPP2R2C, SHD, ARHGAP44, KLHL5, DTNBP1, SYNJ1, ST18, DCLK1, GRM2, PAM, KCNMA1, SRGAP3, RBM5, NBEA, ANO8, DNER, STXBP5, SNRK, RIMS2, UNC13A, CIT, PRSS12, USP2, GRK6, PTPRS, EFNB1, ENTREP2, LIMCH1, JMJD1C, MBNL1, LRRC7, TRPC5, NCAN, CYFIP2, SDC3, GUCY1A2, PSD, ADD3, GABRG3, TANC2, SKIL, ACVR2A, FSTL4, SH3GLB2, MAPK8IP1, LRRN2, LRRTM1, DGKH, CTNND2, KSR1, PPP1R9A, PLD1, EML6, UNC119, PTPRN2, SHC1, DDX5, HIF1A, PIK3CD, PCLO, FAM131B, NDST1, ANKRD13B, ST7, KCNK2, AK5, MGAT5B, CRTC2, ADCYAP1R1, INF2, SH3RF3, SVIL, GRIK2, PRKG1, ANO3, ANTXR2, CHD5, RFTN1, PCDHA8, LRP1, CPNE8, LRP8, KNDC1, GALNT18, DIP2C, TBR1, CHGA, ZNF827, PTPMT1, ANKRD10, SCHIP1, SYT14, SLC24A3, DAPK1, SLC8A1, GDPD5, ELMO2, LMO4, GABRB3, DPY19L3, GRK3, CNTN3, CORO1C, NEURL1, TRIM9, NPDC1, CTTNBP2, MEF2A, SLC5A7, DENND1B, PPP3CC, OSBPL5, ANKRD26, PTCHD1, ADAMTSL3, ATP2A2, PIP4K2A, MSRA, ACAP3, GRIA1, CYRIA, GRIA2, PCSK2, FRMPD4, COL14A1, VLDLR, DGKB, SYP, FAM20C, RASGRF1, ADCYAP1, BAIAP2, SH3KBP1, LIN7A, NOS1AP, SPTBN1, PARP6, USP43, IL1RAPL1, SCAPER, STRBP, PRICKLE2, TLN2, MPPED1, AFAP1, KANK4, ABLIM3, ESYT2, TIAM1, SRCIN1, ADGRL2, KCNAB1, CAMK2G, R3HDM1, SFMBT2, RYR1, MAGI2, DSCAML1, FMNL2, AFF2, MTA1, CACNA2D1, CAMK2A, MTCL3, PLPPR4, ST3GAL2, MYH10, UNC79, SH3GL2, ADCY1, SEMA6C, SIPA1L3, SMARCA4, CDH11, NEDD4L, CHKA, ADAMTS2, SLC12A6, RBMS3, DNM1, DOCK3, LRP4, NFIX, CAMK2B, PDE2A, TMEM94, MTMR11, RAVER2, STEAP2, CELF5, SYT7, CERS6, GRIA3, EFNA3, GNAO1, PKNOX2, EML1, PLXNA2, OLFM1, HCN4, RAB11FIP3, KCNQ3, ABR, OTUD7A, PPP1R14B, PPP1R9B, GRM5

Column: ppat.1009665.s008.xlsx-每个群高表达基因-GLU5
Caption: as well as the top five expressed genes in each group (Fig 2B and **S2 Table**)  Potential subtype-specific marker genes for each of the 35 clusters.(XLSX)  Click here for additional data file
Genes (233): KLHDC8B, CACHD1, SEZ6, GABRG2, SMARCA4, CDH8, LRRTM1, KIF5A, CPNE5, ABCA2, DOCK3, FRMD5, GABRA1, RBMS3, MID2, TSPAN18, PLXNB1, BCL11A, LDB2, KCNAB1, NECAB2, MAP7D1, PCDH7, CDH12, PDE4DIP, AFF2, CACNA1D, MICU3, GRIN1, DSCAML1, SLC8A1, EPHA3, PRR36, ADGRA3, PTK2, DCLK1, ADGRL2, GALNT14, DYNC1I1, EPHA6, TTC28, FSTL4, SIPA1L1, NCKAP5, NSF, SDK2, MAST2, GRIA2, NRIP2, DLG2, MPP3, LNX1, DENND1B, LRP1B, NAV1, SPECC1, KCNT1, RFTN1, TRHDE, HSP90AA1, RGS3, FAT4, CSMD1, MAP2, MGAT5B, NTM, COL14A1, SORCS3, GRM8, CLSTN1, SULF2, SPTBN4, SDK1, SLC6A1, FAM184B, GPHN, RALYL, HS3ST1, VLDLR, EPHB1, CHD3, SAMD12, NSG2, INPP4B, NOS1AP, PBX1, CTNND2, EPHA7, TMEM121, GALNT18, BCL11B, EPHA5, PDE3A, MAGI3, GRM4, SGCZ, DGKH, TRPC5, MTA1, FGL2, SYN3, MYO10, NCAM2, STRBP, CACNA1G, GRIN2A, NTRK3, PLPPR5, SYT1, DPP10, CNTN3, NPY2R, GRIA3, MAGI2, CDK17, IQSEC3, EBF1, PKIG, ADGRL3, VSTM2L, NPNT, PTPRG, WHRN, PCDH9, TNS1, ARHGAP12, EFNA3, CSMD2, NRP2, CHD9, FGF12, OPCML, PCBP4, NHS, TAFA2, TRPM3, SYTL5, PCDH1, GRIN3B, RIMBP2, GUCY1A2, SRCIN1, ANKRD10, LSAMP, AP3B2, PLPPR4, THSD7B, ADCY8, ATP2A2, GRIA4, SH3RF3, OPRL1, DAB2IP, AGAP1, HIP1, INPP4A, RYR3, RBFOX3, FAM20C, DST, GRIN2D, ZMAT4, DOC2B, RYR2, CELSR3, KIFC3, PTPRM, CSMD3, MDGA1, SPOCK2, CHD5, PLCH1, CDH18, RARB, ARID1B, MAP1B, EPHB3, TENM2, FURIN, ELFN2, KNDC1, DAB1, EDIL3, EPHA8, IQSEC1, LRRC7, SORCS1, ADAMTSL3, KCNMA1, PARD3, IL1RAPL1, MTCL1, BEGAIN, CNTNAP4, TNFRSF21, PLEKHA5, CACNA2D1, CNTNAP5, FAIM2, TMEFF2, MAPK6, TAFA5, SH3BP5, SEMA6D, FAM13B, ACAP3, PBX3, RASGRF1, SEMA6C, FRAS1, LHFPL4, SEMA6A, NLGN4X, DGKB, RNF31, FAM184A, CDH20, MTSS2, PSD, CPNE8, CABP7, PCDH11X, TFAP2A, CACNA1A, PITPNM3, IGSF9B, PACS2, UBC, CA10, CDH10, SPOCK3, ATP8A1, TMEM240

Column: ppat.1009665.s008.xlsx-每个群高表达基因-GLU6
Caption: as well as the top five expressed genes in each group (Fig 2B and **S2 Table**)  Potential subtype-specific marker genes for each of the 35 clusters.(XLSX)  Click here for additional data file
Genes (136): ARID1A, MAST2, YTHDC1, TUBA1B, PTPRO, NBEA, NAALADL2, GRIP1, IGF1R, SMARCD3, XKR4, ACVR2B, AFF2, TNRC6C, HNRNPL, AUTS2, BCL11A, KHDRBS1, MYO18A, PCDHAC2, ACAN, PLXNA2, ZMIZ1, DAB1, ADGRL2, PCDHGC5, SIPA1L1, CACHD1, TENM2, ZFHX3, CHD4, DPY19L3, CDK17, EPHB3, MAML3, KDM6B, ANO8, PTPRN2, PCDH10, DSCAML1, LRP1, ANKRD10, CTNND2, MAP4, PTK2, FAT4, KDM4C, ZBTB20, KLC4, AFAP1, RBMS3, HIP1, FNBP1, TOX, CHD3, MCF2L2, FRMD5, BCL9, GPC3, DSCAM, MED13L, CTTNBP2, DIP2A, EPB41, POU2F2, AGAP1, AKT3, BCL11B, THSD7B, TRIM2, JMJD1C, PTBP2, ATAD2B, ATRX, LMNB1, RAPGEF2, PLXNA1, FURIN, ZNF609, EFNA3, PCDHA8, TCF7L2, MYH10, PTPRS, NPAS3, SEMA6C, MTSS2, RPL17, PHACTR3, YPEL1, RBFOX1, BNC2, SSBP3, DCC, BACH2, SMARCA4, GNAO1, ZFHX4, KDM6A, ELAVL3, RARB, ANK3, AGRN, NECAB2, ARHGEF10L, CARMIL1, EBF1, DST, IGDCC3, CELSR3, FMNL2, ABR, DBN1, RBFOX2, NAV1, CSMD3, PBX1, ARHGAP12, CHD9, NCKAP5, DAB2IP, MAGI3, DOCK11, NOVA1, LDB2, APBB2, SHC1, FTO, TJP1, MPPED2, DPYSL2, PBX3, ZSWIM5, ONECUT2, DDX5, LRP8

Column: ppat.1009665.s008.xlsx-每个群高表达基因-GLU8
Caption: as well as the top five expressed genes in each group (Fig 2B and **S2 Table**)  Potential subtype-specific marker genes for each of the 35 clusters.(XLSX)  Click here for additional data file
Genes (225): MSRA, SLC12A6, CPNE8, SYNE1, HCN4, ABLIM3, RIMS1, PCSK2, IP6K2, LMO4, CIT, TOPAZ1, DGKD, FUT8, RHOBTB3, EBF1, KIAA1549L, UNC13A, TUBA1B, FURIN, DCC, FAM131B, SLC24A3, SRGAP3, ANO8, RHOBTB2, SYNRG, TUBA1A, PKIG, ELFN2, KDM4C, MAP1B, CACNA1B, NFIX, FDPS, CDH18, LMX1B, DPYSL2, ZBTB20, DLGAP1, AZIN1, ATP6V1B2, GRM4, CPT1A, CA10, WDR7, GNAZ, PRKG1, ATP2A2, GRM5, DPP10, MAN1C1, TNS2, GRIA2, UBASH3B, TRIM9, KCNQ3, BNIP3L, MT-ND4, HERC1, RYR1, ADCYAP1, BCL11A, MAP4, KCNMA1, ADCY2, ATP6V0A1, CTBP2, MPPED1, SH3RF3, PDZRN4, RIMBP2, KDM6B, LHFPL4, PDE3A, NHS, COL14A1, FLOT2, PRDM2, DAZAP1, TVP23A, ANK3, SLITRK3, GTF2IRD1, SCN2A, STMN4, KIF21B, LINGO1, PITPNM3, R3HDM1, ARHGEF10L, GUCY1B1, ZNF609, NAV2, AFAP1, API5, LRCH2, HIPK1, SIPA1L1, FAM13B, ZEB2, BRINP3, ERC2, STRBP, EVI5L, AFF2, IQSEC1, KLHDC8B, CELSR3, ARHGEF4, SEZ6, TNKS, ATP8A1, AKT3, DAB2IP, AK5, SCG2, RALGAPA2, MPP3, PLXNA1, UBE2O, ZMIZ1, OLFM1, PKNOX2, SH3GLB2, AP3B2, PSIP1, IGSF9B, XPO1, GRM2, RBFOX2, GPC6, KAT6B, KCND2, NFIB, BCL9, NXPH1, ADCY1, MTCL3, CHD5, TMEM131L, NECAB1, ARHGAP44, EXOC6, RBFOX3, KCNN3, SUCLG2, MGAT5B, VLDLR, KCNIP4, PSAP, MADD, DAG1, GRIA3, ZNF536, DOCK10, FAM20C, CNTNAP5, SYT7, SPTBN1, FSTL5, KIF5A, STX1A, DCLK1, PBX1, TTC27, ELAVL3, LRP8, AGL, PPP3CC, EPHB3, ACVR2B, SLC6A6, KCNC2, RUFY3, PDE2A, DTNA, UNC5D, SBF2, FAM184B, CDH4, KCNH8, KLC4, NNT, MAGI1, CLASP1, SULF2, RAB6B, PARP6, GABRA2, RBMS3, MAN1A2, KANK4, SMARCA4, GABRA5, GRIK2, ERBB4, LNX1, MAGI2, ANKRD13B, KIRREL1, ATP9A, KCNB1, NECAB2, STXBP5, SLC25A22, NRP2, FRMD5, OSBPL5, PRSS12, CTNND2, TRIM2, ST18, PDE4B, RAPGEF2, RPS6KA3, DSCAML1, TANC1, PTPRS, PCLO, GALNT14, SLC16A3, CSMD3, BSN, GUCY1A2

Column: ppat.1009665.s008.xlsx-每个群高表达基因-GLU9
Caption: as well as the top five expressed genes in each group (Fig 2B and **S2 Table**)  Potential subtype-specific marker genes for each of the 35 clusters.(XLSX)  Click here for additional data file
Genes (367): ADAP1, NOVA1, CDH6, PTPRN2, SLITRK3, NHERF2, HLF, SLC12A1, SUGCT, FRY, IL1RAPL1, PPP1R1B, KCND3, HOMER1, FAM131B, EEF2K, GNAO1, RAB39B, NSG2, SCAPER, NFASC, MAGI1, GALNT18, GABRA5, PPP3CA, CRY1, ABCA1, KIAA1549L, IL1RAP, LIN7A, SEMA5A, AKAP9, RAB3A, PKIG, PRRT3, ZMYND8, DGKH, ARRB1, RBFOX2, GRIN1, KCNJ3, INF2, NELL1, SYBU, HIF1A, PLCL2, SGCZ, PPP2R5A, EPHA7, CPNE5, RASA2, RIMBP2, EPS8, TLN2, NPNT, CDH4, ROCK2, ANK3, GABRA2, AK5, GDPD5, RYR3, PDE9A, PRKCG, ARHGAP39, MLLT3, KDM6B, ADAMTSL3, PRKG1, ADCY2, SFMBT2, CDH12, BNIP3L, TRIM9, DENND4A, KCNIP4, KCNH2, BRINP3, PCDH7, KCNT1, BAIAP2, CDKL5, MATR3, ARPP21, SYT14, RAPGEF4, MED13L, MTA1, ARHGEF2, ALK, ERC2, ZBTB45, CAMK2A, TANC1, SYT7, RAB11FIP3, KLHDC8B, CYLD, KCNK2, TMTC1, EPHA6, SPON1, CSMD3, GRIA3, DGKD, ABCA2, ACSS2, ANO7, KTN1, ITIH3, CHRM4, ZFHX4, ESYT2, PLEKHA5, GLRA2, ANKRD11, CA10, FAM13B, PDE5A, KLHL4, BRWD1, PCLO, RBFOX1, SERPINI1, GUCY1A2, RIN2, NEBL, GRK5, LRFN5, CACNA1D, ADCY6, VSTM2L, SPTAN1, NDST4, PDE2A, NRCAM, DAAM1, PPP1R9A, B3GALT1, RASGRF1, TCF7L2, RYR1, TAS1R2, PAM, FUBP3, PLPPR4, PARP6, NEURL1, CRY2, CHRM2, PER2, RYR2, R3HDM1, CAMKK2, OTUD7A, CACNB2, GRK4, PHKB, DTNBP1, CACNB3, GRIA2, EHBP1, SLC5A7, CACNA1E, SRPK1, FKBP5, XYLT1, GRIP1, CNTNAP4, CLCN2, KCNB1, EPHB2, SLC4A10, TMEM94, PRPF3, CRB1, MGAT5B, VLDLR, ATP6V1B2, EPHB3, CNTNAP5, TCF20, ADCY5, HIVEP1, CBLB, HNRNPUL2, CAMKV, ADCYAP1R1, SRGAP3, NACAD, TRPC4, FSTL5, PTCHD1, SLC12A6, PDE4D, FRMPD4, CARMIL2, ATP2B1, GRIA1, PPP1R9B, MYO1B, RAB37, GABARAPL1, SLC16A3, ABLIM3, PCDH1, SLC1A3, COX4I1, CERS6, TXNDC11, GNA11, RIMS2, KCNG2, LRRN2, RAB11FIP5, BNC2, KDM2B, STXBP5, GPRIN1, NBEA, PSIP1, ADGRB2, EEF1A1, PRKCA, AMFR, MEF2A, VWA5B1, IL1RAPL2, MT-ND2, UNC79, HNRNPLL, SIPA1L1, ABR, DSCAM, ZRANB3, FURIN, KCNJ5, UNC5D, CLSTN3, LIMCH1, MAF1, TEX2, DIP2C, NDRG3, ZMIZ2, CLU, PSD, RNF13, SH3BP5L, PCDH10, MEF2C, TANC2, BCL11A, FTH1, TOPAZ1, DLG2, KCND1, GPATCH8, LHFPL4, RAVER2, CKB, KCNMA1, NRP2, CRTC1, RASSF5, CSMD1, LRP1B, DCLK1, SLC8A1, FNDC3B, ATP2A2, CPNE2, SPECC1, EML5, PRKCD, DBN1, PLPPR5, CBX7, ARHGEF15, PTK2, DAPK1, SLC2A3, GRM4, BEGAIN, PI4KA, GABRD, NTRK3, ARHGAP12, PFKP, LRRC7, WNK2, TMEM131L, CHGA, RAB32, SHANK2, SPTBN1, AGL, CIT, DGKB, STEAP2, RGS12, WHRN, TRPC5, FAM184A, SORCS3, MAP2, SMARCA4, SDK1, CYRIA, CNKSR2, GRK6, ADD3, NPY2R, PIAS1, CDK17, DOCK3, SLK, CAMTA2, DGKZ, SULF2, RAP1GAP2, TRIM2, TIAM1, PDZD4, ZBTB46, FGF18, PHACTR3, KCNN3, KCNQ3, TACC1, ELMO2, ADAMTS2, SAMD4A, ST3GAL2, CSNK1G3, EFNA3, RAB26, PLXNA2, GRM5, CTTNBP2, TMEM132C, AOPEP, MPRIP, FAM184B, STRN, ADD1, SIPA1L3, AFF2, ATP8A1, ANKRD13B, PDE1C, MYH10, DGKI, KCNAB1, ZFHX3, CACNA1B, PITPNM2, OPRL1, PTPRG, ARHGAP44, CHD5, KIF5A, CAMK2G, CTNND2, FGF12, EVI5, ITGAM

Column: ppat.1009665.s008.xlsx-每个群高表达基因-GLU10
Caption: as well as the top five expressed genes in each group (Fig 2B and **S2 Table**)  Potential subtype-specific marker genes for each of the 35 clusters.(XLSX)  Click here for additional data file
Genes (168): YPEL1, HERC1, DPP10, KDM6A, ARHGAP6, SCFD2, SYNE1, ARFGEF3, SLC6A6, DSCAML1, SRGAP1, ATP5PF, HIP1R, EN1, TOB1, CLCN6, NKAIN2, INPP5A, VSTM2L, ABLIM2, AUTS2, KDM4A, PRKCA, ELMO1, ABR, NHSL2, ERC1, ERC2, MGAT5B, TJP1, SYT7, PDZD4, ASTN2, R3HDM1, RPS6KA3, LSAMP, PLCB4, MAST1, MPP3, UNC13C, CTBP2, TNFRSF21, LRRN3, ADCY2, LIMK1, CDH10, MSRA, CPNE5, GABBR1, GRAMD1B, GABRB2, ASTN1, FAT1, APBB2, INPP4A, MLLT3, NELL1, DIP2A, GRAMD2A, PTPN4, ADAMTS6, KCND3, NRCAM, EPB41L4B, KIFC3, DBN1, ZNF462, ZSWIM5, KCND2, SH3BP5, CHD7, SIPA1L2, GRM2, NDST1, CNTN3, GABRD, PPP1R9A, LMX1A, TCF20, FAM131B, DIP2C, IPO13, TAOK3, PCDH17, KCNH1, PCBP3, DGKB, MPHOSPH8, INSR, PTPRO, SEZ6, PALLD, ACAP3, SLC24A2, CORO2B, FSTL4, TMEM125, DRD3, NBEA, BAZ2B, BACH2, SH3PXD2B, MCF2L2, IGDCC3, NPDC1, EML1, PACS1, YJEFN3, TANC1, GALNT9, ADCYAP1, ABI2, TANC2, ZBTB20, DNMT3A, TIAM2, LINGO3, FRMD5, CACNA1G, DACH1, FURIN, GPC3, CLSTN1, TNKS2, MCTP1, STRBP, ATAD2B, NFASC, DCLK2, API5, KCNIP4, LNX1, ACVR2B, MEIS1, TLE5, TRPC7, BTG1, MAML3, MSI2, RBMS3, DPP6, TMEM65, DUSP8, FARP1, GRM7, TLN2, RYR1, DLG1, FAM20C, KCNJ3, GRIA2, MAN1A2, FAM184A, SEMA6A, FAT4, IQSEC3, SCG2, DUSP10, KCNMA1, RIMS4, NEBL, PTPRS, STX1A, ADAM23, NFIB, TLE4, DLGAP1, KCNH6

Column: ppat.1009665.s008.xlsx-每个群高表达基因-GLU11
Caption: as well as the top five expressed genes in each group (Fig 2B and **S2 Table**)  Potential subtype-specific marker genes for each of the 35 clusters.(XLSX)  Click here for additional data file
Genes (260): MAP1B, MLLT6, DOC2B, RARB, DLGAP1, USP36, CACNA1B, ARID1B, NSF, NTRK3, PCSK5, DAAM1, MTSS2, GRIN3A, GRIN3B, PHACTR3, MICU3, SOX6, UTRN, TTC28, CACNA2D1, ELFN2, SNX14, SCN2A, STXBP5, ADGRL2, EPHB3, WLS, FDPS, FAM20C, GABRA2, PFKFB4, GLRB, RBM25, MAP1S, MAGI1, GPC3, CAMKV, DPP10, KCNC2, AKAP9, ACAP3, SDK2, MAP2, GRIN1, TRIM36, INPP4B, CDH12, DMXL2, GALNT14, MAST2, CNTN3, CA10, SORCS1, ITGA7, BSN, ADCY1, AUTS2, GRM5, RIMBP2, CPNE5, DIP2A, KLHL4, ANKS1A, MCF2, CLSTN1, DACH1, LRP8, PRKCA, PTPRM, LSAMP, GABRG2, ACAP2, BICD1, PPP1R16B, RALYL, SPOP, MEIS1, EPHA4, ADCYAP1R1, ABCC5, MTA1, TMEM245, PCDH10, BCL11B, NPY2R, ARHGEF9, KLHDC8B, SULF2, GJD2, UNC5D, KIAA1549L, LINGO3, TMEM125, STRBP, UNC79, PLPPR5, CPLX1, OPRL1, MIB2, PSD, ZNF536, XPNPEP2, EPB41L2, CIT, MID2, SORCS3, CACNG3, ANO3, RYR3, SYT1, DGKB, ZEB1, GRAMD1B, SUCLG2, PCDH11X, INPP5A, NRCAM, MPP3, PDE4B, PID1, ZFPM2, ADCY6, PEX5L, SYN3, CALN1, DENND4A, NHS, DNAAF9, DENND2A, CORO7, PACS2, STT3B, GRIA3, NCAM2, PAK5, CABP7, EML5, PTPRN2, TNS1, PCDH1, LRFN5, SRPK1, ARHGAP23, PRKAR1B, GRIN2D, CACHD1, EPHA5, CSMD2, SLC6A1, PCBP4, FGF11, CHGA, IL1RAPL1, FCGBP, EPHA7, RAB6B, SH3BP5L, HSP90AA1, EPHA8, SLC37A1, SV2C, SLCO1C1, NFIB, KCNB1, GALNT18, AZIN1, PCSK2, EPHB2, HIP1, RBMS3, DDHD1, DAB2IP, FRMD3, KDM6B, AGRN, MAN1C1, NCKAP5, MTSS1, PTPRG, CNTNAP4, GRIN2A, PCDH7, ABCC1, CDH4, ARHGAP20, DCLK1, CACNA1D, FRMD5, LRP4, IQSEC1, CNTNAP5, GABRA5, NECAB1, PDGFB, SRCIN1, FAM13B, ARRB1, HCN4, GUCY1B1, CPNE8, SPOCK2, ARHGEF10L, MMP17, ARFGEF1, GPHN, STMN4, GRIP1, ADAM23, FAIM2, PDE4D, PITPNM3, GPC6, TRPC5, FNDC3B, NPDC1, LHFPL4, LTBP2, DSCAML1, CNTNAP2, OLFM1, EFNA3, ANK3, AFF2, GABRB2, SCFD2, GRK3, CAMKK1, GDPD5, DNER, TNC, NELL1, PRKG1, B3GALT1, CDH8, GABRB3, CDK5RAP2, WDR11, SGCZ, NTM, TENM2, AGAP1, GABRA1, KIF5A, PLCH1, PCDHAC2, RXFP2, CSMD3, CADM1, OPCML, PDE3A, SLC8A1, DIP2C, FAM184A, OSBPL6, ARHGAP12, PLXNB1, PREX1, GRIA2, MYO6

Column: ppat.1009665.s008.xlsx-每个群高表达基因-GLU12
Caption: as well as the top five expressed genes in each group (Fig 2B and **S2 Table**)  Potential subtype-specific marker genes for each of the 35 clusters.(XLSX)  Click here for additional data file
Genes (336): ARFGEF1, KCNA2, NRIP2, PROX1, LRP1B, SAMD11, NELL1, GPRIN3, MAP2K5, CACNA1A, PLCH1, TMEM158, KCNQ3, RYR3, TAS1R2, CBLN2, CRACDL, SKIL, TRPC5, ARHGAP44, TRIM9, TMEM132C, AGRN, SDC3, TRPM7, HOMER3, PRKCA, PLPPR4, SH3RF3, KCTD2, GRAP, IL1RAPL2, MYO10, RBFOX1, AGO1, KCNAB1, EEF2K, NTRK3, ADAP1, PSIP1, SLC24A2, LCORL, LRRTM1, MICU3, ACAP2, KCNH2, KDM6B, PCLO, RAB6B, DYNC1I1, TMEM245, CSMD3, NHS, ARHGAP12, PIK3C2B, PTPRS, MSRA, SYT7, SCN2A, LIMK1, FSTL4, RBFOX3, NAV2, ARHGAP6, GRAMD2A, EML6, FRMD5, DVL1, GABARAPL1, CORO7, RYR1, EPHB3, FCGBP, ERCC6, GNE, RIMS1, SYNRG, MTHFR, ARPP21, ADCY1, EPS15L1, ADCYAP1, PCDHAC2, AZIN1, SYK, SYT14, KIF5A, CLU, STK32C, DOCK3, SLC5A7, POU2F2, TMEM131L, ST3GAL2, ELL, SHC1, GRIN2A, ATP5MC3, DGKI, SHANK2, GAB1, CDH18, TNS1, RAPH1, EPHA3, BSN, FGF12, NTNG1, NFIX, TMEM94, PPP1R14B, CD9, GDPD5, NCAN, GPHN, CTNND2, CAMK2B, PRUNE2, CUX1, CA10, DPP6, DDHD1, DNER, SH3GLB2, PI4KA, DSP, ZBTB20, STX1A, KIF21B, CNTNAP5, PRR36, CACNA1B, IQSEC3, NECAB2, CTBP2, SH3GL2, ABLIM3, DCC, INPP4B, STT3B, PRC1, SLC22A23, ATP6V0C, CASQ1, COL14A1, EPHA6, SERPINI1, PEX5L, SFMBT2, ANO3, SEMA6A, LYST, FRMPD4, APBB2, ZRANB3, DLK1, NPTN, TANC1, ST6GALNAC3, SRGAP3, ADCK1, EPHB1, ACAP3, FSCN1, ZFPM2, ADCY5, DENND1B, LRFN5, RALGAPA2, FURIN, AP3B2, PDE3A, NSF, NKTR, RNF31, VSTM2L, ATP9A, DNMT3A, PSD, ITGAM, SH3BP5, KCNH7, USP43, EPHA5, CARMIL1, PTPRG, TACC1, EPB41L3, INF2, NAV1, MAP3K3, RBMS3, MTA1, CDH4, WNK2, LRRC4, PCDH7, MTCL2, ASTN2, MID1, KCNIP4, ASH1L, VTA1, DPP10, TPD52L2, TCF7L2, PKP4, CALN1, DGKH, PARP6, CTNNAL1, PSAP, CRHR1, NWD2, SORCS2, ATP6V0A1, HIF1A, MT-ND2, CDH6, RIMS4, GRIA2, STRBP, NRP2, STXBP5, ATP6V1B2, KDM5C, TIAM2, GRM4, PTPMT1, EHBP1, ST6GALNAC5, KIAA1549L, FGF18, SYNE1, DSCAML1, DTNBP1, DOCK7, PLCL2, MAPK8IP1, NNT, FAM184B, NFIB, PPP3CC, SULF2, TMEM63C, MCF2, LIMCH1, CACNB4, EEF1A1, PDE5A, SRCIN1, CSNK1G3, ANKRD13B, SORL1, AK5, WDR11, TUBA1A, CNNM1, EPHA7, CACNA1D, HTR2C, CLASP1, DIP2A, HECA, PLXNA1, HIVEP3, IL1RAP, OPCML, MAGI2, ATP11B, NTRK2, ROBO2, RAPGEF6, CRAT, TMEM131, PIP4K2A, DBN1, ARHGEF10L, R3HDM1, DOCK11, GFRA4, IGSF9B, MAP1B, EFNB1, SAMD12, CELSR3, TAFA2, PKNOX2, MT-ND1, KIF26B, UBE2O, CNST, SLC24A3, GRIN3B, GRIN1, GPC6, EML5, FBXW4, LRP8, TLCD3B, RAPGEF4, SLC12A6, PACS1, APPL2, ACAD9, TOPAZ1, PID1, TOX, KANK4, SPON1, ADK, SYT1, FREM2, CDH20, RFTN2, CLN3, SMARCD3, ARHGEF4, DMD, ATP6AP1, CSMD1, PDE4B, CHGA, GRIA3, DYSF, INPP5A, PRDM2, UNC13A, MAP7D1, PBX1, CASK, CNTNAP2, GFRA2, UBR4, TMEM125, ENTPD2
